Paper: PMC8819147
Source: Rummagene, which extracts columns of genes from supplementary tables. Genes are given as human symbols even where the study used another organism, and not in the table's order.

Column: fphar-13-823341.nxml--Sample_2
Caption: different samples and the reference fingerprint ranges from 0.897 to 0.992, as shown in **Table 2**  Similarities of different batches BBTD samples from various regionsS13S14S15S16S17S18
Genes (5): RPS17 RPS16 RPS13 RPS18 RPS15
